Paper: PMC10249282
Source: Rummagene, which extracts columns of genes from supplementary tables. Genes are given as human symbols even where the study used another organism, and not in the table's order.

Column: 12967_2023_4218_MOESM6_ESM.xlsx-corResult_autophagy_GSE3365-immuneGene
Caption: and the relevance score of the 4 hub genes (Additional file 3, 4, 5, **6**)  Additional file 6: Table S5. Pearson association of hub genes with autophagy genes in dataset GSE3365
Genes (15): ATG5 ATG4B BECN1 ATG9A ATG13 ATG10 ATG4A AMBRA1 ATG3 SQSTM1 ATG7 ULK1 ATG14 ATG16L1 ATG12

Column: 12967_2023_4218_MOESM8_ESM.xlsx-corResult_immunity_GSE3365-immuneGene
Caption: relevance score of the 4 hub genes (Additional file 3, 4, 5, 6, 7, **8**)  Additional file 8: Table S7. Pearson association of hub genes with immunity genes in dataset GSE3365
Genes (18): PLCG2 RAG1 IL6 TNFRSF13B TNF TLR2 TLR4 RIPK1 IFNG FOXP3 STAT1 CTLA4 RAG2 IL2 SYK STAT5B IL10 IKBKG

Column: 12967_2023_4218_MOESM4_ESM.xlsx-corResult_Ferroptosis_GSE3365-immuneGene
Caption: the expression levels of the top 20 genes and the relevance score of the **4**  Additional file 4: Table S3. Pearson association of hub genes with ferroptosis genes in dataset GSE3365
Genes (17): SLC3A2 GPX4 VDAC3 ACSL4 TP53 SLC7A11 IREB2 HMOX1 AKR1C1 HSPB1 NCOA4 FTH1 BECN1 CBS ALOX15 TFRC NFE2L2

Column: 12967_2023_4218_MOESM5_ESM.xlsx-corResult_autophagy-immuneGene
Caption: genes and the relevance score of the 4 hub genes (Additional file 3, 4, **5**)  Additional file 5: Table S4. Pearson association of hub genes with autophagy genes in dataset GSE29691
Genes (20): ATG13 ATG9A ATG14 EPG5 ATG9B ATG16L1 ATG12 SQSTM1 ATG7 ATG4D ATG5 ATG4A ATG4B VMA21 ATG10 ATG3 AMBRA1 ULK1 BECN1 ATG4C

Column: 12967_2023_4218_MOESM7_ESM.xlsx-corResult_immunity-immuneGene
Caption: the relevance score of the 4 hub genes (Additional file 3, 4, 5, 6, **7**)  Additional file 7: Table S6. Pearson association of hub genes with immunity genes in dataset GSE29691
Genes (19): SYK RIPK1 IL10 IL6 TLR4 IRGM STAT5B FOXP3 IL2 PLCG2 TNFRSF13B STAT1 CTLA4 IFNG IKBKG TNF TLR2 RAG1 RAG2

Column: 12967_2023_4218_MOESM3_ESM.xlsx-corResult_Ferroptosis-immuneGene
Caption: top 20 genes and the relevance score of the 4 hub genes (Additional file **3**)  Additional file 3: Table S2. Pearson association of hub genes with ferroptosis genes in dataset GSE29691
Genes (19): SLC40A1 SLC7A11 ALOX15 IREB2 HMOX1 ACSL4 AIFM2 GPX4 FTH1 TP53 NCOA4 HSPB1 BECN1 CBS SLC3A2 TFRC VDAC3 NFE2L2 AKR1C1
